Gene lists read by software from the paper's tables and supplementary files (Rummagene). Names were converted to human gene symbols, whatever the organism studied; row order is not kept.

Genes (68): DSCAM, KHNYN, EYS, SYTL2, MBOAT1, MGAT5, PROX1, GNAT2, NHEJ1, SLC35F3, OR8S1, CHSY1, SHISAL1, SLC47A1, ATP8B1, TMEM132C, NLRP8, NLGN2, MROH2B, ST8SIA6, STN1, OLFM3, SPTBN2, ANKH, HRG, BTBD17, ZMIZ1, PLCE1, SDE2, PTPRD, CLIC1, PRLR, RIMBP2, TEX261, ETV6, C10orf90, RBM4B, SAXO1, DNAH8, PAPLN, RGS5, NISCH, SLC6A17, MMAA, SLC24A3, SLC34A1, PATE1, AGBL1, KCNQ3, PLA2G5, OTUD3, LAMA1, TRIM61, SLC22A4, HDAC4, GRK5, DOCK1, RIMS2, GPR61, SYNE3, SLIT3, PIP5K1B, SLC22A5, DRD1, MRPL1, DAB1, GSTM5, SPTLC3
Column: 12916_2024_3516_MOESM2_ESM.xlsx-Table_S8-gene

Genes (216): SLC38A1, TYR, RERGL, OR9G4, NIBAN2, PRDM8, NOLC1, THSD4, TRDN, DOCK1, PTPRU, KPRP, SYNE1, COBL, SLC16A1, PLEKHG1, RASGRF1, WFDC9, NR3C2, NRXN1, AKAP9, DNAJC6, MNAT1, FYN, GALNT18, UBR2, ATP8B1, FGF14, VGLL4, SPATA13, SDC4, HPSE2, EPB41L4B, ZNF385D, PTPRJ, FAM117B, CLSPN, MEGF10, SMYD3, CUL3, TENM4, HS6ST3, LTBP1, ST6GAL1, WFDC8, LIPC, ZNF836, MFHAS1, ZPLD1, EYS, OR4X2, SP2, STMN1, ARHGEF3, AQP9, CPE, PUS7, PCSK5, EHD3, SIGLEC9, ARL15, KSR2, SLC27A6, SPZ1, PCDHB11, NBEAL1, CPNE3, PCDHB13, C8orf88, CTNNA2, AGBL1, NRG3, HPS3, PRUNE2, DAPK1, FOXE3, TGIF2, ARHGEF26, WHAMM, CCBE1, BNC2, ARHGAP42, ANO4, SEMA6A, PPP1R36, SNX7, NECAB1, SPAG16, NELL1, TRABD2A, TMEM117, SRGAP3, KRIT1, ADCK1, OR4B1, SNX30, SPTBN1, RBFOX1, CCDC3, TNR, PCDHB9, CEP120, CADPS, DLGAP1, ZNF616, SLC7A8, CACHD1, RARB, OR4X1, XKR6, GCNT1, LRRD1, CSMD1, INIP, EIF2AK4, MXI1, PDYN, ODF4, SNX9, SFXN1, GRIA4, LDB2, ADAMTS14, EFEMP1, DGKB, ICA1L, GRM3, CSNK2A2, C2, TMTC4, SPINT3, RAB11FIP3, L1TD1, UNC13C, CGNL1, HECW2, NFYB, MSRA, KIAA0319L, ATP10B, FOXN2, POMGNT2, DEFB134, SYNE2, HLA-B, AGO1, PFAS, GPC5, MATN4, TNFRSF11B, ESR2, EMCN, NOS1AP, CD86, ATP8B4, ITPA, PYROXD2, LCE1C, MTUS2, MECOM, KPNB1, SLC18A1, TRPM1, NOS1, PRKG1, CD69, DNAH6, MAGI2, ST8SIA6, GRM7, ATP10A, OLFM3, PTPRB, PCDHB14, CCDC149, CACNA1C, EFCAB13, P3H1, DCC, CPS1, RFX3, NPEPPS, GTF2F2, MTHFD1, ZBTB25, CNGB3, NAALADL2, PCDHGA1, TMEM50B, CTNNA3, LRRC4C, ARHGEF15, CNNM1, ARHGAP24, XKR4, GRIN2A, GUCY1A2, PLEKHA1, ANO3, PDE6A, ANKIB1, LCE1F, TMEM72, NAV1, MTMR9, ELOVL3, SLC2A13, IL1R2, ZBTB1, TCERG1L, PTGFRN, NEMF, FRAS1, PCDHB16, SNX11, IGF2BP3
Column: 12916_2024_3516_MOESM2_ESM.xlsx-Table_S10-gene

Genes (249): CRYBB1, KCNK2, AP1G1, KCNJ6, FAM107B, ZNF644, SP100, ITGBL1, RHCE, CREB5, CDH13, ERC2, TTBK1, BCR, SEMA6D, DLGAP1, TMEM182, ZNF277, NMNAT2, CDHR3, SMAD1, ACAN, TCF4, CMTM7, CD6, IQCJ-SCHIP1, AXDND1, TMPO, MTUS2, PCSK2, CHIA, CLDN11, MACO1, CPVL, ENOX1, WHRN, H2BC12, FHIT, SEMA5A, C1orf115, MYRFL, IFT52, PARD3B, ASTN1, EVC, DCBLD1, NRXN1, CADM2, MAST3, RAPGEF1, PRPF40B, LCLAT1, SLIT2, SYT9, ABO, CAMK2A, C4orf36, ADCY8, SCIN, USP53, HSPG2, AKAP13, SMC5, TENM2, PNPT1, SOX5, TRMT11, GPR75-ASB3, PALM2AKAP2, PTPRA, DEFB112, LARGE1, VCAN, ZNF880, AFF1, AFF3, ARHGEF7, CLVS2, B3GALT5, RORA, BRIP1, OXNAD1, FABP2, NEK7, TMTC2, DPP10, RGL1, RAD51B, KCNIP1, MSRA, HECW1, ATP10A, TPM4, IYD, SV2C, CUBN, CNTNAP2, ZNF385D, BRWD1, ATP6V1G3, BNC2, TMEM232, DEPDC5, DOCK1, CACNA2D4, MAGI2, CYP39A1, NRG3, ACTA2, AP1M2, CEP128, FMNL3, UBE2H, SGCZ, SYNPR, PUS1, NRXN3, PSMG1, BCAS1, PLCZ1, NTRK3, CCDC149, ATP8A2, ZNF485, EMP2, CFAP45, CAPN8, TFAP2D, EDIL3, MAPK4, SGCD, ATG7, PPP2R2C, RHOJ, ELOVL6, CHN2, ARG2, BPIFB1, TTC12, LURAP1L, ADAMTSL1, DRD2, FOXP1, ARLN, CLCN6, DLGAP2, ZNF608, WWOX, FRAS1, MYO18B, ARHGEF11, MPPED2, ADGRG6, PTPN3, SYNJ2BP-COX16, OSBPL10, LHFPL3, NMNAT3, SNAP91, SORCS1, ZNF569, NT5M, SLCO2A1, ST6GALNAC1, MTCL3, NCALD, VGLL4, PLPP3, ADARB2, ATXN3, NKAIN3, RGS6, LVRN, LRP1B, RSU1, MTHFS, NOM1, NAV3, RBFOX1, BMAL2, EDARADD, LUZP2, PSME4, OR2V1, PLA2G6, RAB2B, FBN2, FAS, TMC1, ZBTB21, UNC13C, RIC1, ARHGEF10, PDE4D, ASB3, HTR1E, SYNGR1, GSE1, KCNA4, PACRG, PPP4R3B, PALLD, NT5C2, RBM20, PTPRG, ATXN7L1, ABCC4, BPIFA3, KANK1, RAB30, GLIS3, SLC24A3, PTPRT, MFSD11, VIRMA, COL13A1, AS3MT, HK1, ADGRL3, CBR4, F11, TSHR, MYOF, CNNM2, SERPINA9, FGF14, CLSTN2, PPM1H, PRKG1, PHLPP2, KCNB2, LAMP3, ADGRD1, GOPC, MTHFR, FGF6, CRB1, MTG2, FAM174B, PTPRO, BACH2, CFAP36, ALK, SLC25A46, VLDLR, MRPS27, RNF214, TNIP1, RSRP1
Column: 12916_2024_3516_MOESM2_ESM.xlsx-Table_S11-gene

Paper: PMC11264881
